Paper: PMC6604314
Source: Rummagene, which extracts columns of genes from supplementary tables. Genes are given as human symbols even where the study used another organism, and not in the table's order.

Column: 13148_2019_698_MOESM3_ESM.docx-1-Gene
Caption: pSpCas9(BB)-2A-GFP (PX458) was a gift from Feng Zhang (Addgene plasmid #481**3**)  Tables S1–S3, Supplemental tables. (DOCX 16 kb)
Genes (5): BAX, BCL2L11, BIRC5, MCL1, RNF40
